Source: Rummagene, which extracts columns of genes from supplementary tables. Genes are given as human symbols even where the study used another organism, and not in the table's order.

Genes (8): CES1, FAS, LIPE, NPY, PNPLA2, POMC, PPARA, SCD
Column: ijo2016208x1.docx-0-Gene_name
Caption: Click here for additional data file

Paper: PMC5309344
